Source: Rummagene, which extracts columns of genes from supplementary tables. Genes are given as human symbols even where the study used another organism, and not in the table's order.

Genes (10): MAOB HSP90AA1 SNCA SLC6A4 BCL2 GAPDH DRD2 EGFR COMT AR
Column: JAR2025-7062203.nxml-Table_2-Node; JAR2025-7062203.nxml-Table_5-Gene_name

Paper: PMC11961278
